Paper: PMC8943058
Source: Rummagene, which extracts columns of genes from supplementary tables. Genes are given as human symbols even where the study used another organism, and not in the table's order.

Column: 41598_2022_Article_8889.nxml--Biological_processes
Caption: cycle and survival, Janus Kinase 2 (JAK2) and signal transducer and activator of transcription **3**  Gene expression variation after sepsisControlPro-inflammatory moleculesSTAT3IL-1bIL-6IL-18TNF-αAnti-inflammatory moleculesApoptosisAdrenergic signalling pathwayADRA1APLCB4GRK5AKAP6Calcium signallingATP2B2RYR2RYR3SERCA2SERCA3CACNA1CPLNContractile apparatusMyH7B
Genes (14): IL18, AKAP6, GRK5, CACNA1C, IL6, RYR3, PLN, RYR2, ATP2A3, ATP2A2, ADRA1A, ATP2B2, PLCB4, STAT3
